Paper: PMC5537710
Source: Rummagene, which extracts columns of genes from supplementary tables. Genes are given as human symbols even where the study used another organism, and not in the table's order.

Column: MOL2-11-1007-s001.docx-0-Gene_symbol
Caption: evaluated in MZ‐CRC‐1 cells. Following treatment with everolimus or AZA alone, 72 DEGs (Table **S1**)  Fig. S1. Perturbed pathway module in the group treated with everolimus. Fig. S2. (A) Box‐and‐whisker‐plots showing global methylation levels measured in 769 probes within 31 genes, selected from the perturbed module reported in Figure 6, in MZ‐CRC‐1 cells without (CTR) or with everolimus (EV) and/or 5‐aza‐2′deoxycytidine (AZA). (B) Density plot showing methylation level distributions of treated and untreated samples. (C) Box‐and‐whisker‐plots showing global methylation levels of NGFR, MAPK10, TP53, BAX and BCL2 genes in treated and untreated samples. Table S1. Differentially expressed genes (DEGs) following incubation with everolimus vs untreated control identified by Significance Analysis of Microarray (SAM), using a delta value of 0.46. Fold change (FC). Table S2. Differentially expressed genes (DEGs) following incubation with AZA vs untreated control identified by Significance Analysis of Microarray (SAM), using a delta value of 0.102. Fold change (FC). Table S3. Differentially expressed genes (DEGs) following incubation with everolimus plus AZA vs untreated control identified by Significance Analysis of Microarray (SAM), using a delta value of 0.46. Fold change (FC). Table S4. Genes in the perturbed everolimus plus AZA module. The gene ID, the gene symbol and if the gene is DEG (1) or not DEG (0) are reported. Table S5. Genes in the perturbed everolimus module  Click here for additional data file
Genes (68): ABLIM2, ADGRF5, AGMO, ASB18, CAPN13, CBLN2, CGB5, CGB8, CHCHD10, CPLX1, CRABP1, DDIT4, DECR1, DGLUCY, DLX5, DMKN, ENOSF1, EPHA2, EVA1A, F5, FAM181B, FAM20A, FBXL20, FNDC5, GPR3, GRIN2C, H1-2, H2BC21, HEPACAM2, IAPP, IGFBP2, IL15, ITGB3BP, ITLN1, ITLN2, KDR, KRT17, LINGO1, MAFF, MYLIP, NELL1, NUAK1, OVOL2, PIK3IP1, PIM1, PNMA2, PPARGC1A, PPP1R1C, PXDN, RPS7, SCD, SCNN1B, SERPIND1, SESN3, SHISA2, SHROOM3, SLC10A4, SP110, TAF12, TAF15, TESC, THBD, TMEM98, TNC, TRUB1, USP11, VTN, WNT4

Column: MOL2-11-1007-s001.docx-1-Gene_symbol
Genes (14): ACTA2, ADGRF5, ARHGDIB, CEL, EPHA2, GDF15, KRT19, LGALS1, S100A4, THBD, TKTL1, TMSB4X, TNC, TNFRSF10A

Column: MOL2-11-1007-s001.docx-3-Gene_symbol
Genes (31): ACTN1, AKT1, ARHGDIB, BAX, BRAF, CDC42, COL27A1, EPHA2, GRB2, HRAS, IRS1, ITGA1, KDR, MAP2K1, MAPK1, MAPK10, MDM2, NGFR, PAK1, PIK3CA, PIP5K1C, PTK2, RAC1, RAF1, RHOA, RPS6KA5, SOS1, TNC, TP53, VCL, VTN

Column: MOL2-11-1007-s001.docx-4-Gene_symbol
Genes (7): F10, F2, F5, F9, PROC, SERPIND1, THBD
